Paper: PMC6737683
Source: Rummagene, which extracts columns of genes from supplementary tables. Genes are given as human symbols even where the study used another organism, and not in the table's order.

Column: 13075_2019_1988_MOESM1_ESM.docx-0-Gene
Caption: manufacturer’s instructions on a StepOne Plus detector system (Life Technologies). Primer sequences (Additional file **1**)  Table S1. Primer sequences for qPCR. (DOCX 18 kb)
Genes (6): IL11, FN1, MMP3, BMP7, MGP, SPP1
